Gene lists read by software from the paper's tables and supplementary files (Rummagene). Names were converted to human gene symbols, whatever the organism studied; row order is not kept.

Genes (6): C2 C3 C4A C5 C6 C7
Column: nmc-54-924.nxml--Spine_level
Caption: outcomes of all patients are summarized based on spine level and tumor extension in **Table 2**  Summary of surgical findings and outcomesIntradural locationDorsal originC1C2C3C4C5C6C7C8Total

Paper: PMC4533343
